Gene lists read by software from the paper's tables and supplementary files (Rummagene). Names were converted to human gene symbols, whatever the organism studied; row order is not kept.

Genes (14): NTRK1, ZNF804A, DISC1, DAOA, SLC6A4, NTRK3, COMT, GRM3, CLU, BDNF, APOE, TOMM40, ERBB4, ADRB2
Column: 429_2016_1194_MOESM3_ESM.docx-3-Gene
Caption: Supplementary material 3 (DOCX 139 kb)

Paper: PMC5102980
